Paper: PMC11725403
Source: Rummagene, which extracts columns of genes from supplementary tables. Genes are given as human symbols even where the study used another organism, and not in the table's order.

Column: ACR2-7-e11770-s003.xlsx-tables1-gene_id
Genes (105): ABHD5 ABI3 ANXA3 BST1 BTN2A1 CA4 CASS4 CCAR1 CD44 CFAP45 CLK1 CNIH3 COQ6 CREB5 CSF2RB CUL9 CYTH4 DBNL DCP2 DECR1 DHRS4 DHRS9 DNAH1 EHBP1L1 EPHB1 EPSTI1 EXOC1 FCGRT FDPS GAPT GBF1 GPBP1 GPHRA GTF2E1 GTPBP1 HIPK1 HLA-A ICE1 IFIT2 IRF1 ITGB7 LGALS9 LILRA1 LILRA2 LRRC37A LRRK2 LST1 LYRM1 MACF1 MARCHF7 MED25 MGAM MNDA MX2 NBPF26 NCF4 NEDD1 NGLY1 NTNG2 ORC3 OSBPL2 PARP14 PCM1 PDHX PDPK1 PDS5B PGS1 POP4 PPP2R2A RAB5A RAB8B RALGAPB RARA RBM10 RBM48 RERE RGL4 RHBDF2 RPP30 RSBN1L SAT1 SEPTIN7 SGSM2 SH3GLB1 SLC20A1 SLC25A37 SPTB STX11 TBC1D1 TBC1D23 TET2 TMEM268 TNFRSF1B TOR1AIP1 TTC21A UBB UBN1 UBXN4 USP15 VPS35L WAC XKR8 ZBTB49 ZNF384 ZNF429

Column: ACR2-7-e11770-s001.xlsx-table_s2-gene_id
Genes (72): ACAP1 ACO2 ADCY7 ANXA3 AP5M1 BMP2K C5AR1 CCP110 CNIH3 CNOT11 COMMD4 CTDSPL2 CYTH4 DCTN5 DHRS4 DNAH1 DYSF ERLEC1 FCF1 FUNDC2 GARS1 GBF1 GORASP2 GPHRA ICE1 IKBKB ITGB7 ITPRID2 JADE1 JAK2 KIF1C LCOR LILRA2 LIPN LRRK2 MACF1 MAPKAPK5 MLX MNDA MON2 MSL3 MX1 MX2 NCKAP1L NDUFV1 NFKB2 NLRP6 NSF NT5C ORC3 OSBPL2 PCM1 PDHX PPP2R2A PSMB9 RALGAPB RPP30 SETD5 SH3GLB1 SIN3B SPTB TBC1D1 TBC1D23 TM7SF3 TSR2 UHRF2 USP8 WDFY2 XRN2 ZC3H18 ZNF333 ZNF429
